Gene lists read by software from the paper's tables and supplementary files (Rummagene). Names were converted to human gene symbols, whatever the organism studied; row order is not kept.

Genes (2194): SOX15, WNT2B, NCF2, RPA3, CRYAB, POLR1C, KCTD1, CORO1B, VASH1, CMTM6, NR2C2, MBD3, NELL2, HOXB7, SUPT4H1, GOLPH3L, DBNL, SERPINE1, C19orf12, NEIL2, MORF4L1, BRCA2, UBE2G1, TGDS, C11orf52, UQCRFS1, SLITRK6, E2F2, FOXO1, NOP58, NNAT, SRSF1, CMPK1, RIMS4, STARD9, PHLDA1, SHTN1, GSTK1, SHROOM4, KLC2, VASH2, TNFAIP8, BRIX1, E2F1, ZDHHC20, RUNX3, PHC2, KRR1, DACT3, SLC16A1, UBA6, COL3A1, CPEB2, SPTBN4, TM7SF3, PLAGL1, TGFB2, LRRC2, OBSL1, C1QTNF9, CREB5, NPB, PHKB, TMEM60, GNB5, PLXNA3, BGN, NAV3, ARHGAP35, TP53INP1, PLD2, MYOM2, MED4, TBC1D5, MFAP4, P4HA3, ELOVL6, JADE1, ANOS1, PARP11, MAX, IL18, SNTB1, PFKFB1, NFKB2, UXS1, UBTF, PRDX3, SPC25, SOX18, C5AR2, KAT5, SASH1, SIRT2, ESCO2, REXO2, RAB34, NSUN6, SERP2, TMEM106A, FAR2, ZNF618, SS18L1, CEP55, CHD8, PFKL, HSPB8, SLC35B4, CRK, GNB3, POGLUT2, CNOT2, SRPX2, TAL1, JPH2, ELF2, MEF2B, MYC, LUM, ATAT1, PLIN1, VANGL1, COL1A1, GBGT1, ZNF66, EPB41L5, SYNE2, RGL1, ZC3H6, RTKN, JAK2, NSMAF, HMGCR, SEMA4D, ENO3, HSF4, CHST14, RASD2, OPHN1, VAV2, DBN1, KLHL42, IL21R, PARP1, MAN2A1, ELAVL3, LAPTM4A, PTPRK, DHX9, C1orf74, TMEM171, SCAND1, ZNF22, LEPR, ECSIT, CUX2, MTA2, MARVELD1, ACER3, MEIS3, S100A12, MEOX2, TREM1, MED17, ATP2A1, MB, HEY1, SPR, PARG, MYOG, AFAP1, FBXO2, LZTFL1, INO80B, TIGD5, TTF1, WDR45B, SRSF5, FABP7, NEUROD4, MTCL2, UBE2D1, HIF1AN, TNNT1, CDT1, SPATS2, MITD1, PGAM2, SNAPC3, KDM4B, TKT, SESTD1, PEX26, TPPP, CPQ, DYRK3, HPS3, ST14, FGF3, ETV2, ECPAS, ARHGEF17, MED25, TCF3, TSPAN12, EFHC1, ZNF341, TBX19, DUSP26, VAV3, IPO9, CDH24, RTN3, ZSCAN12, TTF2, WDR91, ITGB3BP, KHDRBS3, SNX30, TNPO1, PRDM1, ARMCX2, TTC23, ZC3H11A, GALK1, SNRPA1, GIMAP7, SLC25A36, KLF7, PAPPA, TCF7L2, GPM6B, C1QTNF3, RGN, DHX57, FMOD, FIZ1, MDH1, XPC, SH2B3, SMURF1, LMBRD2, SLC3A2, THBS1, RND3, SH3YL1, PAPSS1, EIF4A1, LIMS1, FBN2, EHMT1, TIPE1, RNF44, CRAT, PLEKHA6, GPR39, DNM3, POLR1F, GPR108, PPL, RGR, TRIM37, PPM1K, LRP10, GPR37L1, PPP1R1A, TLK1, RAC3, ZNF606, ZUP1, UNC5C, RNF4, CCNB1, IGFBP2, SCN1B, GPC3, TP53BP1, H1-3, PLCH1, MAF1, SERPINB8, CYBB, TACC3, ZNF275, CMTM4, RGS3, TMEM151A, IFT140, MLX, CROCC, MAPKAPK3, SRGAP3, TWIST1, MEGF10, TTN, SLC41A2, QTRT2, CILP, PHF2, FBN1, OR10P1, MGAT3, KIT, ITGA8, MAFF, HECTD1, TAPBP, NAV1, CREB3, CD151, MYF6, RASSF8, GFPT2, PECAM1, RAD51B, TRPM6, DPP9, GPRASP1, CCDC15, USF1, CPE, ZNF583, GLT8D2, C1QTNF5, TBP, NDUFA3, CCNB2, SLC22A5, SULF2, PTH1R, PRR16, REM1, DSC2, CNN2, PPP3CA, NFIB, PELI1, TIE1, GMEB1, PHKG1, PCDH19, MYL6B, USP33, GPI, VRK2, MYBPHL, LAMTOR4, HDGF, IFT52, FOSL2, XPR1, NLGN1, PTCH1, SORBS1, LRRC8C, COX7A2, KCNAB2, SLC16A3, ANO5, PITPNB, CCND2, LDAF1, MAGED1, TSHZ3, ARHGAP32, WWC1, TDRD6, WNK2, TNFRSF1A, LYSMD3, HOXA5, PRDM15, TENM2, RNF144B, CKAP4, NCAPH2, SPIN2A, KLF12, JMJD1C, ESRRA, MAPK3, HSPH1, RAB9B, PCOLCE2, TMEM119, IRX6, MAPRE3, UBASH3B, SLAMF1, NAB1, TMT1B, RYBP, MBNL2, ZNF621, MEX3D, MAP7D3, ITIH5, SPRY2, PRND, CES2, RGS20, GRB14, MCM8, PJVK, PDHA1, SNAI2, OAZ3, SLC68A1, ARMCX1, ROBO1, CCNA2, BCHE, PRPF38A, CD48, ITGA11, NETO1, DNAJB6, FN1, OR5A1, MT-ND1, MOB3C, FBXO38, PRIMPOL, MTHFS, FANCD2, LOX, CEP192, TPPP3, INTS6L, MYO1G, ISYNA1, CCKAR, RELA, DDX54, ASPN, DNAAF4, ENO2, DYNC2H1, ZNF239, FOXM1, SBNO1, NELFB, RHOU, PGRMC1, PRKRA, SLC44A4, RALA, ELL3, TIGD3, TRIM35, YWHAB, DLGAP5, B3GALT1, LDLR, MXRA5, NID2, LSS, MAP9, EFNA2, STK39, SLBP, ZDHHC13, SPC24, PLXDC1, KMT2A, ZNRF4, CCNT1, RBM38, SOX9, SOS1, USP15, PLS1, CDCA3, ZNF182, GLO1, EPB41L3, LIX1, ZBED3, PARP3, STIMATE, UGDH, SRBD1, DPYSL3, CNRIP1, MAF, USP6NL, FNDC3B, SOCS3, TMC4, KCNF1, NFAT5, RHEBL1, MIB1, MPP7, DDX27, MBD1, ZZZ3, NCOR1, CDON, TMCO2, GMNN, CRELD2, CD44, OTUD1, SUCLA2, TUBG2, PPM1J, NDUFS3, MARCKS, LITAF, PRKAR1B, SOD2, CELA1, RGS5, MIA, ZCCHC3, ECRG4, BICC1, TTC21A, IPO5, SMARCD3, PGS1, SDC4, GPR153, IRF1, S100A4, UQCRC1, SIX3, GOT1, TEAD1, NDE1, MAOB, GDA, NOTCH2, TRAM2, ARMC12, CNOT3, KCNH2, SLC25A33, SH3RF2, FZD10, ZNF536, GRB7, DKKL1, NFATC3, MED23, NDUFS7, HOXA2, SDHA, GNB4, WRN, DMXL2, SYT17, LYPD1, MDFIC, PCDHGA1, DHRS7C, CYB5R1, INA, PKNOX2, NEDD4, STAMBPL1, ZHX1, MBTPS1, PSMB8, PPP1R12A, OR10J1, SLC25A34, DSEL, EPHA5, ADGRV1, FNDC1, GRM2, TMX3, DENND2A, CDK12, MLYCD, ETV3, TAGLN, PAAF1, SUCNR1, SLC25A5, KCTD5, KCNG2, MYSM1, SEPTIN9, P2RY1, GLI2, SETD2, GALNT16, MEIS2, ZNF774, SLC12A2, SLC35E3, UFSP2, DOC2B, LENG1, TRIM72, TET1, PIP4K2A, GALNT15, CCDC17, CDR2, MID1, REEP5, FANCI, USP2, PBX3, EFNA5, TWF2, SH3PXD2B, RPL29, SAFB, CXCL12, TPM1, ZNF512, SRSF7, PRKCQ, TRIM52, PDIA5, GINS1, NRBP2, UBE2T, BAG3, SGPL1, IGFN1, THNSL2, KERA, PRDM16, SDC1, PSRC1, GTF2IRD1, TMEM42, UBE2H, MLLT10, HES6, XYLT2, CXCL3, IGSF9, BAG6, MYOZ3, PEG3, ST3GAL5, NOTCH3, MXRA8, PRL, COL11A1, PTPN12, RAB1A, COL27A1, TPM2, MTX3, RTP4, VGF, CD3G, STC1, NEIL3, TFPI, PHF1, TMEM45A, HSDL1, FN3KRP, ZNF391, RXRA, CREB3L4, DCP1A, GALC, TMSB10, TOX, NOTCH1, DMRT2, HLTF, ZNF25, NEXMIF, DOK2, CD109, EZH2, LARP4, DOLPP1, NEDD9, DFFA, UGGT2, IQGAP2, CACNG6, RAD23A, BSCL2, SHH, ELP1, ASB12, PRELID2, SUV39H1, IDH3A, COX8A, BORCS5, STBD1, NR2F1, YTHDF3, DNMT1, EMILIN2, FEZ1, CBFA2T2, PURB, CBX8, PMEL, RAB6A, LPCAT1, STAP2, BAZ2A, TRIM36, KPNA2, STXBP1, THUMPD2, TMPRSS7, SGSM2, ACADSB, FHL2, LAMA4, PDLIM7, SERPINH1, CREB3L2, TMEM44, ATP2A2, ZFP1, CNOT6, PYCR1, LRRC8D, KLF6, PDLIM4, ZNF263, LDLRAD3, PHACTR1, XK, UGP2, KIF16B, WLS, SH2B2, TP53, SERF1B, CEBPD, EPS8, BOLA2B, SDHC, KLHL4, GLS2, LINGO1, UBTD2, VSIG4, PIK3R2, RBM34, RMND5A, MAFB, IPO13, CDK14, ZNF358, GATA6, ITGBL1, PPM1A, LPAR1, EPHA2, GYPC, CDK18, RCAN3, TMEM37, UTP20, IGFBP4, DVL1, RBMS3, MT-ATP8, FAAH, SREBF2, DCP1B, BIK, SAT1, PTPN21, IGFBP6, TMEM218, PTPN13, LRRC26, LRAT, TIMP4, NDUFB5, VAX2, ASAP3, RAMP2, EPHB2, PPP4R4, RPS6KA3, MYBPC1, DHRS4, SLC25A16, RIMBP2, HDAC1, MLLT1, FABP4, SFXN5, SEPTIN5, SULT1A1, MELK, PLK3, ANTKMT, TCF7L1, TSHZ1, IKZF3, HOMER2, PPIL3, FSCN1, GNA12, RTL6, SLC30A3, IKZF2, PDHX, THRB, MED22, TCEAL9, ILF2, UBIAD1, KCNQ1, PLK1, ZNF212, MTSS1, PDZD4, PPP1CB, GTF2H1, EFCAB7, TMTC3, P3H4, TEP1, HELLS, PPIA, SFXN1, MOSPD1, CHEK1, EPM2AIP1, SLC10A7, ZDHHC16, ROBO4, TRIB1, FLNC, TOP2A, GNG2, PHKA1, TXNIP, ANTXR2, MEIS1, CERS5, NUDT5, S100A9, PCNT, GOT2, MKX, TOP2B, MS4A8, HIP1R, MOCS3, BTK, GCHFR, SCO1, WIPF1, RSPO2, NAGPA, RNF19B, SLITRK1, TMEM132C, BUB3, TMEM132A, IPO11, TRIM14, WDFY3, PRAMEF12, PCOLCE, TOR1B, COL5A1, SLC44A1, CD93, USP13, SH3BP5, PRG2, GNPDA1, CDC34, SPP2, MAP2K1, PKM, DNAJA4, CXCR6, CYP51A1, ZDHHC23, SLC39A5, LRRC71, NLRC5, GPD1, TNNT3, PAPSS2, DRP2, PRICKLE1, RALGAPA2, RBMS2, ODAD3, NSG1, PRDM2, HACD2, YBX2, SPDL1, TRPC6, MVD, STXBP6, SPRED2, GNAS, PIGU, CISD1, FARP2, FOXC2, PNMT, PYCARD, SCARA3, TUBB2B, SLITRK4, AMER1, GJC1, SLC25A12, NDUFS2, TMEM176A, VRK1, TEK, NME1, TMEM161B, TMEM204, RILPL1, TDP1, IDI1, CDO1, PPFIA3, MYOT, RAPGEF1, NF1, EP400, RCN3, SIGIRR, NAP1L4, MYORG, PRC1, PJA1, VSTM1, PHYH, SGK3, CDC42BPG, PROM2, RNPEPL1, FANCL, RDH5, F2R, TMED3, SH3KBP1, GDF1, MAGEB5, ASRGL1, ZRANB1, NQO2, TLE2, UST, ARHGAP27, PRSS2, FKBP10, UBE2D4, OAF, RGS1, TAF6L, FAP, HESX1, LTBP2, ROBO2, PPP2CA, ITGA10, ARHGEF25, REST, TSHZ2, SLC25A20, RASSF5, ZW10, CCDC62, CLASRP, ZNF470, TCAP, MXD3, CPXM2, ZNF518A, PDCD6, TMBIM6, MRM3, MAZ, FIBIN, FAM110A, SLC4A3, CAP2, PCLAF, PAK3, SACM1L, BLTP2, TMEM161A, AK1, TUBGCP5, FADS2, H1-2, MBD4, IRAK3, PIK3CA, DHRS7B, FBXO5, POSTN, FAM174B, THBS3, SIRPA, FGF19, MCM6, GAREM1, DNAAF9, NELL1, ROR2, PREB, U2SURP, RBM12B, FZD2, INHA, SAXO6, SAR1B, GRIP2, FBN3, TRAK2, PAMR1, FOLR2, CPXM1, RCSD1, TESK1, SSPN, TRDN, LRP6, TMEM121, COQ5, PLXDC2, MYBL2, KAT8, ERCC3, ACAP3, LOXL1, GABBR1, NTF3, TIPARP, TAGLN2, RILPL2, PLEK, ZSCAN29, SLC7A5, SPRED1, PPTC7, SMAD2, PPP2R3A, DHCR24, MACROD1, THG1L, ATRX, CNTN1, CRABP1, TXNDC5, APLP2, ABHD17C, KDM7A, COMMD9, NFKBIE, PHGDH, SERHL2, SNX18, NT5C2, SLC15A4, COL18A1, ITGB4, GNAI1, IL6R, GPATCH11, PLA1A, SLC16A2, CFB, MAP3K20, UIMC1, DDR2, DENND1A, NRP2, TMEM39A, HSD17B12, CTTNBP2NL, TCF4, GYG1, PRDM4, TELO2, RAI2, SDF2, DNASE1L3, SEC14L1, RUNX1T1, POLG2, RPL13, ZFC3H1, AEBP1, FNDC5, MPC2, PARM1, PTPRB, MATN2, METRN, PXDN, GABARAPL1, MRPL34, PINX1, ILF3, USP21, TRIM63, PPP1R3A, FECH, MYO5C, FOLH1, MVK, DMBX1, MPPED2, NRG3, XPOT, PSME3, GEM, CREB1, ZFP91, HAS2, SEMA4B, NCAPD3, STK24, MX1, ADGRG2, CIRBP, SLC25A10, THBS4, PNMA2, LDB2, ORAI3, CDH2, CIPC, GRM6, RPUSD3, SLC22A17, CHRNE, TMOD4, NEK1, CCNF, TPI1, COL26A1, SHC2, NCDN, MRS2, PYGO2, LPIN1, UNC50, FOS, SLC39A11, GPBAR1, OGN, RASGRP2, CMTM3, CARHSP1, FOXD1, NUCB2, ZNF256, TENT5A, ZNF14, EBF1, POLR2A, LRIG3, MSMO1, TFEB, SLC43A2, CYP4V2, MAPK8IP1, GAL, IL17D, LRRC3B, BSG, CPSF1, ICAM1, HK1, THOC2, TNFRSF13C, BCL2L12, TNXB, MMP2, SOBP, JUNB, ECE2, HIP1, PNMA1, SIVA1, CLIC1, ATF7, CERS2, SYNGR1, DNAJC4, MITF, GRAMD1B, SOX17, GNAI3, UBA7, KLHL40, TARBP2, SQSTM1, PBK, MEST, CDCA2, WNT5A, RNASE6, DFFB, SPG7, SLC2A6, DOT1L, RBP4, DLGAP4, SLC25A4, SEZ6L2, RSAD1, YPEL3, FGD1, CHST15, SSH2, KCNJ12, NMRK2, ZYG11B, SNX10, FBXO31, ZBTB7A, RPGRIP1L, SRPX, MFAP5, MYH14, WSB1, TROAP, CSRP1, CSDE1, COPS5, ELF3, GPR62, VTI1B, PDE4C, CCDC102A, TXNL1, PCDH12, TMEM88, EMC4, ZNF827, RUNX2, GCA, ETS1, ZNF521, NDUFV1, IRF3, SLC12A7, ZDHHC21, EMC3, DDHD1, FASTK, CENPF, RIMKLB, LRMDA, PDGFRA, TBX15, CTHRC1, SIRT5, JCAD, GKAP1, NEB, ZNF142, PGD, KDM5B, PTPRR, PABPC5, PDCD1, PRR11, SEMA4C, LMOD2, MIPEP, HDHD3, ZNF24, RRAS2, GULP1, STK26, GPR162, CRACD, CRELD1, MNMIP1, CENPE, HIRIP3, RPS28, ANTXR1, PLEKHG2, TSPYL5, CERCAM, HS3ST3B1, EIF2A, PHF19, RALGPS2, PCMTD2, SAC3D1, GM2A, MYH1, SMIM3, RARA, WWC2, GRIN1, EFNA1, GTF2E1, NLN, LAMTOR1, MAGEF1, SERTAD4, PIGG, PIR, SLC18B1, CSRP2, H1-10, TFRC, SKP2, MAGEL2, RNASE4, MYL4, PGM1, STRADA, N4BP2, COL16A1, SMAD1, TAF6, KLHL34, PGK1, TBC1D8, PRDM10, USP28, GTF2H4, SMTNL2, UBR2, CA12, COL24A1, GJA1, SH3BGR, LEMD3, NFIX, FKBP11, PHOX2A, TNNT2, FBXL4, THPO, MT-ND2, ECM2, LBX1, NR1H3, XPO1, NLGN2, VCAM1, UBE2E3, NFKBID, KNL1, SWAP70, MYADM, MECP2, TMEM59L, KREMEN2, CAMK1D, NHERF2, MND1, LTBP4, TTYH2, RUFY1, FLII, PLAC9, SLC8A1, TMEM132B, SHISAL1, SLC29A3, NET1, LYZ, SNTB2, OLFML1, CLEC11A, PITPNC1, IER5, TRARG1, FUT4, FKBP7, GADD45G, RCAN1, RASA4, PNRC1, KCNA5, TALDO1, SDK1, HMG20B, TARS3, ZNF711, HAVCR2, HNF1A, ZNF701, GOSR2, SH3GL2, AGO2, FGF2, GNL3, TNNC1, RAD1, SOX11, ERAS, SPECC1, INPP5B, AHI1, WWP1, TBX3, PLK4, SLC6A9, TES, TRPV6, TCEAL8, ASAP1, KCNK17, SNPH, BOLL, TUB, USF2, FSTL1, CDC25A, MAP3K13, TRIM47, KDELR3, PTPRF, KMT5C, CMTM5, KLHL2, TARDBP, HACD3, SPARC, STK11IP, HSPA12A, DIAPH3, TRD, DOK7, PPP1R16A, RHOC, SALL2, MALSU1, TSEN2, PTPRE, ORAI1, PRKCI, DKK3, SEMA3G, RFXAP, MACROH2A2, TUBGCP2, KGD4, TRIM54, SYNCRIP, PLN, ENC1, CXCR4, EGLN3, PRICKLE2, CALD1, METRNL, POPDC1, MATN4, TRAPPC2L, JPH4, NCF4, GFI1B, PCDH7, PRKAR2B, LIMA1, LAMB3, GOLGA4, MMP23B, NRXN2, CACNB4, UBE4B, PCDH18, UCP3, EIF2AK4, SAP30, UNC93A, USP38, REM2, TMEFF2, LENG8, SIX1, E4F1, PTPRO, TSPAN5, CIDEB, PPM1B, PLSCR1, SFRP1, RNASE10, CHD3, RTTN, DPY19L3, STAM2, PCGF2, TREML2, MBP, RBM47, PLEKHG1, LDB1, MEX3A, MCM10, RASSF7, GTF2I, GMPPB, TNC, NASP, PHF14, RPP21, ALYREF, EGLN1, TMEM181, FBXO32, KIFC1, YBX1, TLR2, PDLIM3, TFE3, SORT1, MATK, CACFD1, DOK3, OLFML3, LY6H, NPC2, NT5C3A, DET1, RASSF4, MON1A, HERC6, KCNIP2, PLOD2, METTL2B, LDHA, HEYL, FKBP5, RNF114, COL4A2, TNFRSF10A, FGFR4, CCL27, STRA6, GNAT1, ZNF354A, EFS, MARCHF1, NDC80, SMARCAD1, COL12A1, GXYLT2, KIF15, PLVAP, SMPX, SARM1, TRDMT1, SESN1, IL10RA, ZNF12, FAM76B, MDH2, UBE2B, CSDC2, PTTG1, ZHX2, IL2RB, FGF7, SCUBE3, HLA-DRA, NRIP2, COXFA4L2, CACNA1G, SHF, PIK3C3, SOX12, MUC1, WWTR1, FZD8, USP25, ELOVL2, KBTBD11, PSD3, PIWIL4, NKAIN1, PCDH17, CCR10, CREB3L1, TMEM184A, KRTAP10-2, COL7A1, NDUFA9, PICALM, B4GALNT3, CDC20, HSPA1A, CDC6, CCDC6, IMMT, TMEM38B, ROCK2, H2BC21, CLCN4, TATDN3, JADE3, CDK5R1, TMEM92, GNAI2, SERPINF2, WDR81, SLC9D1, GLI1, DDAH2, VPS11, PODN, NNT, CALM1, ZNF431, HDAC6, ERBB3, YDJC, HMG20A, FOXP1, RNF20, PABPC4L, CDKN3, DNAJC3, MSRA, STEAP2, ARHGAP44, CTNNA1, CKM, HOMEZ, MT2A, OR10H1, MKNK2, PTPRZ1, PRDM8, TMEM140, PPP1R2, VHL, GSDMD, MTURN, CNN3, SLC39A6, EBF3, PTPN7, HOXA7, HLF, SLC29A2, LAMB1, MAPKAPK2, PIAS4, CDIPT, POU6F1, PLAT, SPRY4, ELMO1, MEGF9, BMP4, TAF1A, TACC2, RPS20, GLRB, VBP1, DSE, PSAT1, MEN1, PPP1R3E, CKS2, SLC25A22, ETFA, CHST2, GUCY2C, SLC25A19, MINAR1, PRCP, HDC, N4BP2L2, RAB3IP, RPS17, SMARCC1, MYH8, FBXL7, LOXL4, YWHAQ, PATZ1, SERTAD1, SLC31A1, TP53I11, RECK, PHF12, MFHAS1, CYCS, RSF1, PTRH1, SHC1, TCN2, SCN9A, SOX4, MAP3K12, DHX15, TNFRSF12A, NFATC4, TSPAN7, TP63, PLPP4, SLC30A4, MSX2, TMEM182, ZMAT5, SPP1, GLIPR2, RYR1, DCX, HAUS8, ZNF404, LIG1, NOLC1, NIPBL, AGAP3, USP48, HSP90AB1, RIN1, HIVEP2, RPUSD2, IL17B, COX5A, SMAD3, CHAF1A, LTV1, HINT3, TNFAIP6, PSMB9, LGI4, SPDEF, NECTIN3, MPDZ, RRM2, BOD1L1, SMOC1, SERPINF1, FARP1, MEMO1, CDCA4, FLI1, CEP78, BUD13, TFCP2, KIF4A, MYO1F, MYO1B, GPR157, MED16, BAAT, POLR2I, NTRK2, PIGV, SLC25A3, E2F6, ZNF74, NAP1L5, NDUFV2, CEBPA, HS3ST2, STYXL1, SOX7, SCARF2, PPP2R2C, LPIN2, SFRP4, DARS2, PBX2, MAMLD1, SPI1, RNPC3, ECH1, TGM6, JAGN1, VMA12, ZNF277, IGF1R, PYGM, RRAGD, GIPC2, SRGAP1, SDC3, STXBP5, NR2C1, ZFP36, UPP1, SH3TC1, MBNL3, GLIS2, ZCCHC17, SYT11, PDCD6IP, PCDHAC1, ZNF398, ATF6B, PPARA, ZFP3, KIF20A, NEK3, SSBP1, MAP1B, ZNF189, EMSY, SMAD9, THBS2, EVL, PNPT1, MMD2, RNF125, ZNF322, NOTCH4, COL1A2, TAF3, CPAP, PALM2AKAP2, RARRES1, COL22A1, RAPH1, DUSP19, UHRF1, SLC2A8, TAF5, OTOG, EFHB, PWWP2B, COX7B, TPBG, TBC1D16, TIAM1, KIF13B, PRKCB, H2AC21, LGR4, TNFRSF19, PJA2, SLIT3, THRSP, TAF1B, SUZ12, SCG5, SNX7, ITSN1, IDH2, NPHS2, CAMK2G, PDE12, NDC1, HDGFL3, ISLR, GLUL, MYO6, MICAL1, PIGY, NDUFA5, THOP1, ARL6IP6, CHD5, IL17RD, MED13, CARD11, PDK4, KAT6B, CDC45, EEIG1, ZBTB24, LXN, NHSL2, NACAD, RBPMS, SMYD2, ASXL1, C2CD2, CDC14B, THAP1, NFYA, PLD3, SLC17A5, MBNL1, TLX3, UBXN1, FAM120B, TRPS1, PGF, NPTXR, PTPRD, GRAMD1C, PRKCD, KDM4A, FHOD1, SYTL2, GAL3ST3, ARHGAP33, HECW2, MEF2A, CKAP2, MARCKSL1, MYBPC2, MAP3K6, SCIN, BCL11B, RNF14, GAR1, SH3PXD2A, ZNF3, RNF157, KSR1, AFG1L, SQLE, RGMB, CCNE2, PRUNE2, GSR, JAG2, SMC2, HYOU1, LTB, PTX3, VCAN, ESPN, HACD1, NUDT6, CNTNAP1, JAZF1, TMTC2, SNAP91, FAM169A, GAS2L1, TBCEL, SLC1A5, GTF3C1, ZFP36L1, CEP128, SLC19A3, SETMAR, CLIC4, SERTAD2, RTN4RL2, NRAP, PLCB1, TRRAP, SFXN2, MTBP, ELOVL4, TGFBI, SP1, BNIP3L, GAPDH, ZNF148, COL13A1, RWDD2B, CNP, TUBB6, SRGAP2, IDH3G, L3MBTL2, SH2D1A, PTGR3, SP3, CDH5, MFAP2, FCGR2B, SLC22A16, STXBP5L, FAIM2, FBXW12, TIA1, NGFR, PSTK, PKNOX1, MSS51, PLS3, H4C9, PIGM, SDHD, TRAF3, DZIP3, SMARCB1, LOXL2, ZNF507, TM4SF18, DHDH, SPSB2, ZNF367, MANBA, REEP4, PLEKHG5, PAX2, EFR3B, CNIH1, TSR2, CBX7, RAB3GAP1, MYCN, KDM2B, MARVELD2, TYRO3, DHRS12, ATP2C1, STARD7, PMM1, CHML, OAT, KCNMB4, KCNK1, F2, NIPAL2, SLC6A11, SKA1, GIMAP6, NAAA, INPP5F, TMEM205, LRRFIP1, KIF23, UCHL5, C1QC, DPYSL5, TNRC6A, CDH22, PLAGL2, SLC30A5, MYLK, OGT, SEC24D, PCMTD1, VAMP2, DNAJC24, MTFMT, THY1, IL18BP, PTN, UBAC2, KPNA3, GRIN2D, TNFRSF25, GPR173, MAP4K4, MGAT5, SLC16A6, HBB, OSBPL10, TECRL, FNDC4, ITGA2, CIC, COLEC12, GK2, MRPS26, MAB21L2, TSPAN15, OLFML2B, ETS2, PFKM, GHDC, WDHD1, TLNRD1, TMSB4X, ZNF26, H2AJ, MMAB, E2F8, UCKL1, NAPB, NIPSNAP2, AQR, TF, PGP, LARGE1, COL5A2, DDX17, PDGFC, ZMYND8, PITX3, GRID1, ELF4, CD53, RCBTB1, HSPB7, SLC7A7, XDH, NAMPT, HMGCL, S1PR3, TADA2A, RAP1GDS1, CTSZ, EBF2, NSUN4, PPP1R15A, CTIF, CELF2, DMAC2, PPAN-P2RY11, FLVCR1, EXOC4, C1QB, SMARCE1, GTPBP4, RXYLT1, MT-ND4, PC, HDAC3, BANF1, LYL1, YAP1, PACC1, ADGRA2, FIGN, NDUFA1, PCSK5, PSTPIP2, SEMA6A, PDE5A, RGS10, MYBBP1A, ADGRF5, EPDR1, TRPV1, CTDSPL, SLC67A2, NUP35, TENM4, SESN2, TRIM32, SULF1, CUX1, MXD4, CARMIL1, TMEM130, FNBP1, TTLL3, CDCA8, FGD2, TMEM170B, KCTD17, ZC3H12D, BGLAP, IPPK, MAL2, LZTR1, GZF1, CLCN2, S100A10, NOL4L, NRN1, SGCZ, PIAS2, NPEPL1, TPM3, KPNA6, HAUS5, LHFPL6, CGREF1, PLXNA4, SESN3, SPAG5, CILP2, FAHD1, RBBP7, MACROH2A1, ZNF211, LDHD, F3, FAM163A, TRNAU1AP, WNT10B, PCBD1, CELSR3, ZKSCAN4, MARK1, KDR, FBLN1, KLF9, TSKU, RSL1D1, PKIB, SDR9C7, ACAP1, MBOAT2, DTX4, BAHD1, ZFAT, NCAM1
Column: pone.0007249.s004.xls-Always_Corr-Target

Genes (44): CENPF, FOXM1, CCNB2, RASSF4, KIF20A, CEP55, E2F1, TOP2A, NDC80, CDCA2, CCNB1, KIFC1, E2F8, CDCA3, CDC6, PBK, CHEK1, CCNA2, CDCA8, KIF4A, TROAP, KIF15, MND1, CDKN3, PRR11, SPC25, E2F2, CKAP2, PLK4, ANLN, PAPSS1, SPDL1, TACC3, DLGAP5, CDC20, TIGD3, PCLAF, KCNQ1, CCNF, CENPE, RRM2, KIF23, CDC25A, SPC24
Column: pone.0007249.s003.xls-Modules-1_Cell_Cycle
Caption: adding on to its members only direct neighbours of the full PCIT set (see **Table S2**)  The genes present in each Always Correlated module.(0.03 MB XLS)  Click here for additional data file

Genes (47): PKM, KCNG2, PGAM2, CDH22, PYGM, PGM1, HESX1, GPBAR1, MTX3, TBX15, MYBPC2, UBXN1, PAX2, OR5A1, PGK1, BGLAP, YBX1, CKM, TNNT3, ITGB4, CCDC6, MACROD1, DNAAF9, TPM1, TPI1, KMT5C, ELF3, LDHA, NT5C2, CMTM4, PIK3C3, IDH3A, ATP2A1, DHDH, LAMB3, SLC16A3, GAPDH, NEB, MYOM2, GPI, MYH1, DHRS7C, ACTN3, AKR1B10, AK1, GRM6, CIDEB
Column: pone.0007249.s003.xls-Modules-2_Muscle_glycolysis
Caption: adding on to its members only direct neighbours of the full PCIT set (see **Table S2**)  The genes present in each Always Correlated module.(0.03 MB XLS)  Click here for additional data file

Genes (16): NDUFV1, NDUFA9, PDHA1, MPC2, GOT2, UQCRC1, ACO2, MDH2, GATD3, APOO, SOD2, MDH1, CYCS, SDHA, NDUFS2, NDUFV2
Column: pone.0007249.s003.xls-Modules-3_Mitochondria_nuclear_genome
Caption: adding on to its members only direct neighbours of the full PCIT set (see **Table S2**)  The genes present in each Always Correlated module.(0.03 MB XLS)  Click here for additional data file

Genes (20): RNF4, AMER1, RNPC3, GOSR2, GPRASP1, TBC1D5, AGBL5, NAGPA, MECP2, WDR81, TRNAU1AP, RAC3, GNAT1, INPP5B, TUBG2, NCAPD3, SLC18B1, INPP4B, SUPT4H1, ANTKMT
Column: pone.0007249.s003.xls-Modules-6_Unknown
Caption: adding on to its members only direct neighbours of the full PCIT set (see **Table S2**)  The genes present in each Always Correlated module.(0.03 MB XLS)  Click here for additional data file

Genes (21): TMSB4X, DDX17, CCL27, TMEM42, ASXL1, RBM12B, COL7A1, TIA1, UFSP2, RTTN, ARHGAP26, ARL6IP6, EFCAB7, ZNF256, YTHDF3, GALK1, TARDBP, MINAR1, NRBP2, ATF5, PRDM10
Column: pone.0007249.s003.xls-Modules-7_Unknown
Caption: adding on to its members only direct neighbours of the full PCIT set (see **Table S2**)  The genes present in each Always Correlated module.(0.03 MB XLS)  Click here for additional data file

Genes (9): LURAP1L, NAP1L4, MLX, PSTPIP2, CACNG6, TMEM259, NFATC3, RAPGEF1, TMEM182
Column: pone.0007249.s003.xls-Modules-8_Unknown
Caption: adding on to its members only direct neighbours of the full PCIT set (see **Table S2**)  The genes present in each Always Correlated module.(0.03 MB XLS)  Click here for additional data file

Genes (7): TIAM1, DENND2A, MAPK8IP1, CAPN6, MS4A8, SPRED1, POGLUT2
Column: pone.0007249.s003.xls-Modules-9_unknown
Caption: adding on to its members only direct neighbours of the full PCIT set (see **Table S2**)  The genes present in each Always Correlated module.(0.03 MB XLS)  Click here for additional data file

Genes (5): TNFRSF1A, RAMP2, TCN2, MYADM, ENG
Column: pone.0007249.s003.xls-Modules-10_unknown
Caption: adding on to its members only direct neighbours of the full PCIT set (see **Table S2**)  The genes present in each Always Correlated module.(0.03 MB XLS)  Click here for additional data file

Genes (12): MAPKAPK2, DPP9, NFIX, DET1, TMBIM6, DMAC2, TFEB, MAZ, USF2, MYORG, ABCB7, CLCN1
Column: pone.0007249.s003.xls-Modules-11_unknown
Caption: adding on to its members only direct neighbours of the full PCIT set (see **Table S2**)  The genes present in each Always Correlated module.(0.03 MB XLS)  Click here for additional data file

Genes (11): IRF1, IKZF3, ASPA, MYO1G, PSMB9, CD3G, PSMB8, GIMAP7, GIMAP6, CD48, PTPN7
Column: pone.0007249.s003.xls-Modules-12_Immune
Caption: adding on to its members only direct neighbours of the full PCIT set (see **Table S2**)  The genes present in each Always Correlated module.(0.03 MB XLS)  Click here for additional data file

Genes (55): APBA3, SH2B2, TLNRD1, DENND1A, CCR10, CLASRP, TMEM151A, SLC44A4, RAPH1, PHOX2A, RUNX3, SLC6A9, PEG3, IPO9, CELSR3, ZMAT5, PWWP2B, TMEM171, CDK18, DOK7, DOK3, GPR37L1, PRDM15, CHCHD6, TMEM92, H1-10, MSX2, ACTN4, JAG2, TMEM218, OAZ3, HS3ST3B1, LRRC26, RAD23A, SPTBN4, CD151, CEBPA, DOK2, PITX3, ABL1, METTL2B, GRIN1, LPXN, DHX15, ESPN, IMPA2, AVP, RASA4, PHF12, H2AJ, BAIAP2L2, GAL, CACNA1B, MOCS3, VGF
Column: pone.0007249.s003.xls-Modules-13_unknown
Caption: adding on to its members only direct neighbours of the full PCIT set (see **Table S2**)  The genes present in each Always Correlated module.(0.03 MB XLS)  Click here for additional data file

Genes (10): ATRX, S100A12, S100A8, KLF12, HOXC6, S100A9, ARID4A, ZNF148, REST, NCOA2
Column: pone.0007249.s003.xls-Modules-14_Immune
Caption: adding on to its members only direct neighbours of the full PCIT set (see **Table S2**)  The genes present in each Always Correlated module.(0.03 MB XLS)  Click here for additional data file

Genes (10): FGF19, TRIM56, TRPM6, OR2AG2, ZC3H12D, TMPRSS7, MARCHF1, GFI1B, VAX2, FOXI1
Column: pone.0007249.s003.xls-Modules-15_Unknown
Caption: adding on to its members only direct neighbours of the full PCIT set (see **Table S2**)  The genes present in each Always Correlated module.(0.03 MB XLS)  Click here for additional data file

Genes (7): FGD2, CLEC12A, CYBB, ARHGAP30, GSDMD, C3AR1, CD53
Column: pone.0007249.s003.xls-Modules-16_Unknown
Caption: adding on to its members only direct neighbours of the full PCIT set (see **Table S2**)  The genes present in each Always Correlated module.(0.03 MB XLS)  Click here for additional data file

Genes (9): ACYP2, SPSB2, H1-3, SMTNL2, BABAM2, SPG7, UGP2, PCMTD1, PPM1J
Column: pone.0007249.s003.xls-Modules-17_Unknown
Caption: adding on to its members only direct neighbours of the full PCIT set (see **Table S2**)  The genes present in each Always Correlated module.(0.03 MB XLS)  Click here for additional data file

Genes (8): EIF4G2, BCS1L, KPNA6, COL23A1, IPPK, PPP2CA, SLC16A1, MRPL34
Column: pone.0007249.s003.xls-Modules-18_Unknown
Caption: adding on to its members only direct neighbours of the full PCIT set (see **Table S2**)  The genes present in each Always Correlated module.(0.03 MB XLS)  Click here for additional data file

Genes (7): TRIM14, MTSS1, RPUSD2, SOX9, NUDT6, ARHGEF11, DOLPP1
Column: pone.0007249.s003.xls-Modules-19_Unknown
Caption: adding on to its members only direct neighbours of the full PCIT set (see **Table S2**)  The genes present in each Always Correlated module.(0.03 MB XLS)  Click here for additional data file

Genes (6): PREB, CEBPB, LRRC2, CIPC, FXR2, E2F6
Column: pone.0007249.s003.xls-Modules-21_Unknown
Caption: adding on to its members only direct neighbours of the full PCIT set (see **Table S2**)  The genes present in each Always Correlated module.(0.03 MB XLS)  Click here for additional data file

Genes (10): FBXO31, FOXJ3, ZC3H11A, TREML2, IGFN1, DIPK1A, RRAGD, CER1, STAMBPL1, CAMK2G
Column: pone.0007249.s003.xls-Modules-23_Unknown
Caption: adding on to its members only direct neighbours of the full PCIT set (see **Table S2**)  The genes present in each Always Correlated module.(0.03 MB XLS)  Click here for additional data file

Paper: PMC2749936 (part 2 of 3)
